Source: Rummagene, which extracts columns of genes from supplementary tables. Genes are given as human symbols even where the study used another organism, and not in the table's order.

Genes (716): GALNT3 ARF4 EHD2 RHOC CRELD1 SYT7 ANKRD1 GGCX TM4SF5 CACNA2D4 LPXN PCLO B4GALT2 STXBP2 CRYBA2 SLC35D1 TOM1L2 SIGIRR AUH CST6 OAS1 F2RL1 MCU CPT1A PLAU MLKL SGIP1 SNX15 RB1CC1 GRINA NTN4 RER1 EPS8L2 GALNT6 POLR3D SMCO4 IFI30 EEF1A2 FOSL2 STS SH3BGRL3 GOLGA2 C11orf68 SLC17A9 PRSS3 SMIM12 NAALADL2 CERCAM ZNF593 CD68 CEMIP SNAI2 SLC8B1 FGF9 PRKACB ANXA1 SLC16A5 PKIB GOLGA3 RAB27B SLC5A3 PC MICAL2 PIGK SQSTM1 SYTL2 KRT4 OVCA2 MUC5AC CYP1B1 DDX10 IFT20 LYZ MYRF UMAD1 ABHD5 SFR1 IL32 CEACAM5 GDAP2 KRT17 PORCN TNIK POFUT2 MPZL2 RABGGTB SULT1A3 ITGA2 RARS1 KCNS3 SYVN1 CEACAM6 TCIRG1 SOAT2 FKBP14 TJP3 COPB1 IGFLR1 OVOL2 SERPINE1 MMP13 ADM C6orf141 HSF4 ST6GALNAC4 RDH10 TMPRSS4 TMEM221 S100P RASSF7 STAT2 USP28 SYN3 GLRX3 SORBS1 MIGA2 SART1 SEMA6A RNF207 SERF1B SNX3 CMAS PACSIN3 FOLR1 SNTB2 RTCA ERI3 SEZ6L2 CPNE8 JTB DERL1 SERPINH1 SEC24A STX18 EDEM2 USE1 LAMC2 PAPSS2 LPCAT1 HMGCL CD55 MAIP1 CYP2S1 GMPPA BCL10 ABRACL STEAP1 RPS6KA2 C10orf88 GADD45A SRSF8 RIOK3 MYO1A TM4SF1 TMEM120A EGR1 PLEKHA3 OPTN SLC33A1 GEM RRAS NNMT SPOCK2 AK5 NDUFA8 PML KIF1C FRRS1 GDPD5 ARAP1 ACSS1 LAMTOR5 SDR16C5 PLOD1 HSH2D AKR1A1 ELL COPA FAM177B TFPI NAV2 PTHLH MTRR KCNK6 CREB3 HSPB1 FAM114A1 ST3GAL6 RRBP1 SPINK4 TFF2 UNC93B1 LHPP GOLGA5 CALU MYO10 AQP3 MRPS6 MACROD1 ARL1 GALNT14 ROR1 FCHO2 PDIA5 HSPA1A CKB IGFBP6 LRRN1 TMEM63B PRSS1 IBTK COG5 FAM219B ST3GAL5 KDELR3 HS6ST2 DOCK5 POU2AF3 FSTL3 HLA-C HK1 SEC22B ZNF780B SLC25A24 UBASH3B CDH17 NOTCH2NLA P4HA1 IPO13 SLC30A7 CA2 WWTR1 MED8 PAQR5 TTC39A SQOR TNFAIP8 ATAD3A ST3GAL1 PRSS2 RWDD3 CD44 ARG2 KCNAB2 RNF11 STK39 PRSS22 AK4 SLC25A22 CITED2 LMAN2 AHR DDOST TRIM5 SLC2A10 AMN LAMA3 LY6K KYNU BASP1 HPGD SLC2A2 MIA2 FTH1 LGALS14 SKAP1 ACER3 RIN2 RNASET2 RABAC1 ALDH2 AHNAK EPB41L1 PTPRJ SCYL1 LGALS3 CYP1A1 ZG16 COL7A1 LYSMD3 GBP3 SERINC2 RPS3 ASPH SLC67A2 ZSWIM8 GYG1 FLNC ECE1 NDRG1 ACSL5 SMARCD3 PRKCA SAR1B GLRX HRAS DHRS3 GPAT3 MAN2A1 CLDN7 SLK AKR1C2 UNC13D PEX10 TMEM125 TCP11L2 CCDC68 AGTR1 COG6 NKX2-2 GALE UNC13B AKAP7 CALB2 TGFB2 IL18BP KRT7 SLCO2B1 FADS3 NT5E CTHRC1 ARFGAP3 ESRRA APOA1 PAQR8 CD164 PNKD ARRB1 NPPB MXD1 EVI5 LTBP1 SATB2 PLK2 ROBO1 ZFPL1 STEAP2 GSKIP PDK1 MANSC1 MUTYH PSMA5 HSBP1L1 AKR1C1 DUSP1 MAT2B CHMP2B SGMS2 RAB11FIP1 PEMT SPICE1 GAS6 SRA1 CREB3L1 B9D1 DST NR1H3 INHBB RAMP1 TMEM134 GLS RRM2B EMP1 RNF128 STX5 MACROD2 BET1L PCDHAC2 CRACR2B MBOAT7 ATP5MC1 MIGA1 JUN YIF1A CIB1 DYNLT3 RPF2 MPC1 CRYZ SLC17A5 HEXB UACA ADORA2B MLEC BCL2L12 PPCS GFAP LTBP4 PDLIM1 LPIN2 MVP MYO5B SCUBE1 FAM3C APOBEC3B RASA4 TRIP4 PSMD5 TSLIG3A EIF2AK3 AHCYL1 ABCA1 WDR41 KRIT1 ITGB6 PAEP NPTX2 ARFGAP1 TRPA1 ANGPTL4 SDHB TGFB1I1 AGR3 SPAG4 CXCR4 TSPAN1 SDCBP2 BST2 TRAIP SEC23A RNF130 CP PRDM8 SRPRA SAMD4A GCH1 SLC16A3 PAN2 IFI27L2 EGFR STN1 STC1 PRSS36 PGM3 SLC66A1 TNFRSF12A TMEM163 GNG12 YAP1 APBB3 STX3 ERBB2 FOS SFN AGO3 CPA4 LMAN1 SPATA7 PBDC1 CDC40 PRKAB2 TPRG1L TSPAN4 FTSJ1 NOP9 TIMP1 GRIP1 ALDH18A1 ANTXR2 ARFGEF3 FLII EGLN3 STX7 CD151 TMED9 GATA6 FGFR2 CEPT1 AGT EFCAB14 GPN2 C5orf63 BDKRB2 CYP4F3 BOLA2-SMG1P6 DVL1 TENT2 SCEL SNX7 SYNE1 NDUFAF2 KLRC2 NUDT22 ACADM CTSH NUDC CXCL16 RIN1 ME3 EHF LYPD6B CATSPER1 HELZ2 SUCLG2 CHCHD10 SCG2 ZNF622 DNAJB2 FHL2 PXDC1 NSMCE1 NFKB2 P4HA2 DYRK4 FXYD5 PEX3 ANKS1B RAB31 SIRT6 ATP10A SLC1A7 EEIG2 SLC39A11 TF BCKDHB AFAP1L2 FABP1 SDHD RAB37 PINK1 PLAUR REEP5 PDLIM7 HAL TAF13 TCEAL9 TFF1 FKBP10 PLLP TMEM45B PHGDH GFUS INO80B ABHD17C ARHGDIB AREG NUP62CL ARCN1 ZNF695 TMC6 GSTM3 SH3BGRL2 GOLT1B PTK2B RPS6KA1 HMGN3 VSIG2 MAPK7 RAP2C SLC46A1 RWDD1 CNKSR1 FSCN1 FKBP11 CMPK1 PPY FAM9B TULP4 ZSCAN2 SCGN BCAT1 FCHO1 YRDC EPS8L3 MUC5B MFGE8 C18orf32 NHSL3 RIC8A PSMF1 MAST4 PRUNE2 MPZL3 HLA-DMB EPB41L3 TPBG BMP1 PIDD1 NEBL ITGA5 DNAI4 TMEM87B PRSS23 IQCN SH3GLB1 SLC35A2 YIPF5 LRRC47 CAV1 NKAIN4 GJB3 CDCP1 PHC2 BCAS1 SPTSSB GAS2L3 AKAP12 S100A14 UBE4A CASP9 FMO5 B3GNT6 UROD PPIL4 IGFBP2 POLD4 AGMAT RECQL FXYD3 EPHA7 NSUN5 SPOCK1 MUC13 MYO9B CPEB4 ATG2B DPH2 MYO15B SPINK1 PKP3 HSPG2 GSDME C11orf86 C1orf122 ACAP1 PDE2A HAVCR1 SLC52A2 APOA2 TMED7 C11orf24 TMED5 FLCN DUSP5 NME1-NME2 HMGCS2 KCNMA1 GPRC5A PRELID2 NAGK PLEC SEMA3B INPPL1 PYCR1 AOC1 APOB HOMER1 MCTP2 UCN3 RNH1 STX12 LIPH GULP1 PLD1 F2 MRPL52 SSH3 KRT19 EIF2B5 SFMBT2 PIGZ MIB2 TIMP3 ABCA7 QSOX1 NPTX1 EHBP1L1 MUC2 TINAGL1 CDK7 RARS2 B2M FBH1 BKGD ATG2A CANX TMEM167A UFL1 GAL MSH5 SLC35B4 FOSL1 ALS2CL SLC39A13 SIGLEC6 BNIP3 CRYBG1 DRAM2 ARHGAP18 GALNT5 REXO2 SNX24 PRSS8 CPVL LRMDA RPLP2 PIEZO2 MYOF NPRL2 NR4A1 VSIG1 GNL2 CD109 TOLLIP MYO1E GDF15 PUDP ARPC1B YIPF2 NMNAT2 VCL ATL3 PROM1 PAG1 PKN2 BDKRB1
Column: 41598_2021_89855_MOESM4_ESM.xlsx-upregulated-Supplementary_Table_4_Pathway_enrichment_of_dysregulated_genes_following_miR-375_depletion
Caption: we identified 788 upregulated and 751 downregulated genes using a 1.5-fold threshold (Supplementary Table **4**)  Supplementary Table 4

Genes (679): RPL36A-HNRNPH2 PTP4A3 POMK RAP2A TTC6 XG TIAM2 NCEH1 MAP4K3 HPF1 MEST FKBP5 XKR7 KIF20A SAXO6 ADAM22 RANBP9 YTHDC1 BUB1B TMEM145 EGLN2 ENOPH1 NCK2 SKA2 HDAC4 H2AC18 FFAR2 SESTD1 FAT1 UBE2D3 IL18 KRT81 SPTB FYN PID1 SAP30 DIPK1B PGM5 AHCTF1 MSANTD3 RBL1 MATN2 FLYWCH2 SLC7A7 ZNF227 STK32B LEPROTL1 EFEMP1 PAFAH1B3 WIPF1 SCN9A FOXP1 SMARCA5 SOX2 RNF170 INPP4B DDAH2 SRD5A3 CNNM3 GTF2H2C KIF12 TDRP APBB2 BGN BMP2K ID2 H4C8 CDH6 RCOR2 PIK3R3 RIPOR3 TIMP2 TESC LRP6 DACH1 SERPINI1 SBK1 H1-5 PHKA2 NEK2 MTCP1 H2AC25 CCND3 SIX2 PKP4 SYNE2 COMP SOCS6 CNTNAP3B SEMA3A CASP6 AP3M2 CD81 FAM222A AKT3 ATN1 CENPU KIF11 SMTN SCLT1 TOP2A IDH1 UHRF1 NTAN1 TET3 TMEM132A KCNMB2 PRTFDC1 IRS1 ZNF580 UTP20 FAM81A SRGAP2 EHBP1 CALML4 DTNA NFASC RBP1 SPC24 C2CD4A KHDRBS3 FLT1 DEPDC1B STMN1 ARK2N ZNF836 DTNB AMER3 GALNT13 TGFBI METAP1 ADH5 H2BC14 NFYB PSAT1 ZP3 ZBED1 WSCD1 ID1 ASCL1 NUF2 ERF PCGF2 ZNF117 VAV2 CAMSAP1 ANKS4B TUBB PDE10A OLFM1 LARP7 TBC1D2B H2AC21 NR1D2 IGFBP5 FOXP4 KDM4C FOXA1 ZNF708 LCN15 ANKRD33B CNKSR2 SLAIN1 SEMA3C ADGRA3 RIPPLY3 H2AC8 ZNF33A NRXN1 FANCC TGFB3 CKAP2 ILF3 INSM1 FBP1 PCBP4 CDC42EP3 ANKRD44 ARHGEF2 CFAP20 VPS13A SH3BP4 KIFC1 AKNA DLL4 CA8 DAPK1 NUSAP1 PIGY NEUROD1 GNG10 NAA15 VEZT RHOB POLR2B MTAP SORBS2 HNF4A FBXW5 SUMO3 GAD1 MT2A TCF19 NAAA WDR82 NREP H3-3A SULF2 H2AC15 STIM2 HMGB1 ZNF462 LDLRAD4 ABCC1 CEP170 H2AC17 SACK1D SPIN4 CHML COL4A1 LATS2 ARHGEF38 ADAMTS9 RNF138 PMAIP1 PLAA BAIAP3 GTSE1 CNTNAP3C LRP4 H4C3 CADPS2 SOX13 ACTG2 SRRM4 MSMO1 CCDC34 FGFR3 PLPP2 LBR PSPC1 H2AC14 ARHGDIA PCDHA2 FZD2 PNPT1 EMP2 ADCYAP1 TLE2 ARAP3 C1orf21 CDCA2 SPACA6 PLS1 ZNF84 KDR ARID4B TRAPPC11 IGFBP4 DCAF16 CLCN4 LSP1 REV1 GLO1 NBL1 SOX4 SIPA1L3 SAPCD2 H2BC26 KCTD16 PIMREG LGALS7 PKIG NSL1 CRY1 H2BC15 LSS FOXG1 GLYCTK GALNT9 CHRNA5 H2AC16 RYBP HYDIN KLF3 USP20 SEC22C APLP1 PLXNB1 GNG2 SMOX UBAC1 LFNG MIMS2 PSMD1 NUDT9 DTD1 UCHL1 MTHFD2L EPHB2 CPLX2 DPY19L2 GNRH2 H1-10 SPRY1 SPRY4 IDI1 UBE2R2 SP4 PRODH FGD3 PAK3 TTLL3 HACD3 ADI1 GSTP1 FSTL4 BMF CYP51A1 IPO9 RASSF10 CBLL1 ELMOD2 HSD17B7 SCG3 C6orf136 SMAD7 B4GALNT3 PLCG1 TYRO3 UCK2 GIPR ZFP1 SET PRKD3 BTG3 N4BP2 CGNL1 UBE2T ZNF219 ZSCAN18 ST6GAL2 ZNF28 PSG11 NINL H2AC13 ABCC8 STMN3 PCSK1N DKK1 FGFR4 USP46 CFC1 ADGRG5 PLEKHA6 ANK3 TOR1B SPATA20 SST H2BC5 PRRC2B CDCA4 H4C1 PRR11 A4GALT TMTC4 SMAD6 SMARCE1 CCDC148 H3C11 MMP24 CBFA2T2 NSG2 H1-4 LITAF MLLT11 CYTH2 RPL17-C18orf32 GGPS1 SLC19A2 PIK3C2B SMIM11 PCGF3 PRSS51 KCNH2 SLBP PATZ1 VASH2 NICOL1 NIPSNAP2 SMPD3 BRICD5 TSHZ2 RBFOX2 ECT2 ADAMTS6 PTK7 ALDH1A3 NID1 DCK POP1 LIG1 ADGRG1 BYSL DYRK1B NSG1 STAMBPL1 TFDP1 XPO4 HNRNPDL H2BC17 METRNL IFT88 CCNE1 POLR1D H2BC13 ZNF544 ELF2 GTF2IRD2B HNRNPK RET BEX3 KCTD20 MAT2A ATP7B CXCL1 SLC9B2 PPP3CA CRHR1 MND1 URB2 TOP3B MT1X ARHGEF11 NXPH1 CENPF RRM2 ROR2 DOCK4 GALNT7 LDB1 SSH1 LRIG3 WDFY3 H2AC4 VPS54 PDE5A SNRNP48 FRG1 C2CD4B ZNF512B MCF2L OIP5 HNRNPD NETO1 ZNF45 SHISA2 RAD17 SCNN1A DHRS2 EVC TTYH1 FADS2 FDPS VEZF1 OTULINL SNRPG SLC12A2 ZNF444 ACKR3 GSK3B ZNF888 IVNS1ABP CDK14 CDKN2A UBXN7 SKIL FDX2 STARD13 GPSM3 PBX1 OR4C6 PER2 B3GALT1 NTS ZNF521 MT1F KIF18B H3C12 SOBP METTL14 H2BC3 BRD3 BCL7A PAX5 CNTNAP3 HES1 CD99 SMARCD1 GLIS3 ASPM TRAF4 TP53BP2 ELAVL2 RAPGEF2 ZNF516 RAB11FIP3 BMPR2 AFAP1 CRLF1 CDK6 SNRPE PRDM5 PDGFC SARS2 TSPAN11 KMT5C CRIP2 TSPAN12 IER3 PGAP1 FGD6 H3C2 H2AZ1 PRH1 SERPINE2 CCDC159 FOCAD MAP2 MYT1 RPS10-NUDT3 RAB17 FGF12 NDUFC2-KCTD14 HMGB2 RAP1GAP2 SKA3 NUAK1 OPCML MCTP1 BCAS3 BARD1 NUCKS1 C6orf15 SYT4 PARM1 MAD2L1 TCTN2 SEPHS1 PTBP2 CDK5RAP2 CALD1 FRMD6 HIPK2 TRIM24 EFNA1 DSP NR2F2 AMOTL2 EYA2 ZNF579 NME4 ZC3H13 DIRAS2 POLD2 H2AZ2 SLC18A1 LRRC37A3 MT1E ACTL6A SRPX PROM2 INSIG1 CTBP2 PDE7A CDKN2AIP PSIP1 RAB11B CARHSP1 NUP153 BCKDHA DUSP12 PTCH1 MRLN BMPR1B MATCAP1 ZNF3 ZMYM2 TMEM178A CDCA7 DDR1 MTERF2 CKAP2L ABL1 VGF H2AC12 SNAP25 MED14 HES6 FAM167A CELF3 NSD2 ZNF124 INHA REPIN1 ZNF142 SHROOM3 ZMYM3 EXOSC9 CCNA2 BCAM CFAP97 ANP32E DNAJB14 TGFBR1 MTCL1 TUBA1A FGF14 COL4A2 CRABP1 MYT1L LIN54 BTG2 BAHCC1 NDUFA3 ZDHHC20 CPE NFIB LAT2 PUM3 ABCG1 SYK USP7 ID4 CGA BCL11A RGS12 FNBP1 PROX1 ENTPD2 ITGA1 FAM149A E2F7 KIF26B PTMA SLC26A1 DNAJC22 TMPO TFPI2 PNMA2 G3BP2 KANSL1L NECTIN3 TLE5 H4C4 CYP4B1 BICD1 DHFR USP13 EIF4E LGI2 NAT14 EZH2 TMEM106C TACC3 CRMP1 RCL1 CHN2 SPRY2 PADI2 PSORS1C1 HADH MEX3D CENPA SLITRK6 CHD6 EHMT2 HJURP MKI67
Column: 41598_2021_89855_MOESM4_ESM.xlsx-downregulated-Supplementary_Table_4_Pathway_enrichment_of_dysregulated_genes_following_miR-375_depletion
Caption: we identified 788 upregulated and 751 downregulated genes using a 1.5-fold threshold (Supplementary Table **4**)  Supplementary Table 4

Genes (199): TSPAN4 RWDD3 PLAUR APOBEC3B PINK1 RASSF7 GPRC5A LAMA3 UACA NPPB PRSS23 GALNT3 F2RL1 KRT17 PROM1 TIMP3 LRMDA PXDC1 PLAU PORCN FTSJ1 TNFRSF12A CATSPER1 SFN CYP2S1 RAP2C PNKD CITED2 C10orf88 IL18BP SIGLEC6 AFAP1L2 ALS2CL PRELID2 CAV1 GULP1 ANKRD1 FLNC SEC23A EMP1 ITGB6 SEMA3B SLC2A10 TMC6 TRIM5 PDLIM1 ERBB2 LRRN1 RHOC SYNE1 TSPAN1 PTPRJ SH3BGRL3 TNFAIP8 VCL RRBP1 AHNAK CEMIP UNC13D ITGA2 COL7A1 CCDC68 PAPSS2 FHL2 INPPL1 CST6 NOTCH2NLA BCL2L12 SH3BGRL2 TMEM125 RAB27B FOLR1 RIN1 CREB3 KRT19 LPCAT1 ARFGAP3 TFF2 PLEC MICAL2 PRUNE2 DYRK4 EHD2 HSPA1A PDLIM7 FOSL2 HSPG2 MYO5B ATL3 SNAI2 SPTSSB EPB41L1 SPOCK1 AKAP12 EPS8L2 GDAP2 INHBB KIF1C SPINK1 PRSS8 AHR SAMD4A MFGE8 TINAGL1 FAM9B TGFB1I1 SCEL NKAIN4 VSIG2 YAP1 TNIK GATA6 ADORA2B TMEM120A FLII PRSS22 UNC93B1 REEP5 OPTN NME1-NME2 CDCP1 SLC8B1 JUN NNMT PACSIN3 DOCK5 CPA4 HSBP1L1 FAM3C KRT7 CD109 ARFGAP1 TGFB2 CPNE8 BASP1 PCDHAC2 LGALS14 FOSL1 ME3 MVP FADS3 PTHLH EGFR FGFR2 ABCA1 ATP10A HELZ2 TM4SF1 OVCA2 ARHGDIB C1orf122 MYOF CD55 SNX24 NR4A1 CRYBG1 GSTM3 LAMC2 GALNT5 CHMP2B ANXA1 GJB3 GAS6 RAB11FIP1 TPBG LY6K CTSH FSCN1 RAB31 HS6ST2 UBASH3B SMARCD3 EGR1 KRT4 C11orf24 FSTL3 IL32 SYTL2 GBP3 C11orf68 POFUT2 TMEM87B GPAT3 DST MYO1E NFKB2 BMP1 NTN4 PAG1 SERPINE1 SLC2A2 SGMS2 TOM1L2 KDELR3 ARF4 CYP1B1 TCEAL9 RRAS AREG
Column: 41598_2021_89855_MOESM7_ESM.xlsx-upregulated-Supplementary_Table_7_Pathway_enrichment_of_dysregulated_genes_following_miR-375_depletion_and_YAP_overexpression
Caption: explore the mechanistic implications of this axis, we identified 435 genes commonly dysregulated in miR-3**7**  Supplementary Table 7

Genes (188): AMER3 RET MIMS2 ID4 PTP4A3 PADI2 ARAP3 ABCG1 SCG3 DYRK1B NME4 GNG2 PIGY TMTC4 B3GALT1 FBP1 UCHL1 CA8 NXPH1 DNAJC22 RIPOR3 MAP2 MYT1 SYK ANKS4B NBL1 KCNH2 NRXN1 ENTPD2 DLL4 ASCL1 TMEM178A ITGA1 NREP VPS54 ROR2 INPP4B FKBP5 RBP1 CCDC159 GALNT9 FAM81A CADPS2 RCOR2 SAPCD2 H2BC26 FAM167A MTHFD2L SRRM4 FOXP4 OR4C6 SYT4 INHA SP4 MCF2L MLLT11 DIPK1B CGNL1 CPE TLE5 OPCML CCNE1 SBK1 CXCL1 ADCYAP1 PAK3 RPS10-NUDT3 PRODH HADH ADAMTS9 USP20 MTERF2 SLC12A2 TGFB3 BMF CBFA2T2 MAT2A DACH1 PCBP4 KIF26B RIPPLY3 PGM5 SHISA2 MYT1L CRHR1 PIK3C2B LGALS7 MAP4K3 BICD1 H4C1 CRIP2 ADAM22 GALNT13 CHN2 SERPINI1 BCL11A SOBP GNRH2 TRIM24 HES1 SCNN1A CD99 PLPP2 C2CD4A FGFR4 PROM2 GLYCTK HES6 CNTNAP3B PLS1 HDAC4 VGF ACKR3 KIF12 BRICD5 PTCH1 CNTNAP3C FGF14 ZNF117 OTULINL PRH1 XKR7 INSM1 ZNF516 CELF3 AP3M2 OLFM1 C2CD4B CRABP1 SOX2 LAT2 H3-3A ARHGEF38 PROX1 LFNG ADGRG5 NAT14 RAP2A RGS12 STIM2 LCN15 H2AC25 H2AC15 LDLRAD4 SST C6orf136 SIX2 SLC18A1 GAD1 CALML4 TSPAN11 BAHCC1 ABCC8 ELAVL2 IGFBP5 NSG2 TESC HYDIN GIPR CPLX2 SOX13 BAIAP3 PARM1 CCDC34 UCK2 PCDHA2 FOXA1 KCNMB2 LRP4 KDR TMEM132A NETO1 PER2 BTG2 FADS2 CFC1 ID2 NAAA FAM222A NEUROD1 PAX5 BCL7A SNAP25 XG NFASC H2AC18 PRSS51 BGN
Column: 41598_2021_89855_MOESM7_ESM.xlsx-downregulated-Supplementary_Table_7_Pathway_enrichment_of_dysregulated_genes_following_miR-375_depletion_and_YAP_overexpression
Caption: explore the mechanistic implications of this axis, we identified 435 genes commonly dysregulated in miR-3**7**  Supplementary Table 7

Genes (864): ACSL4 JUP CTNS PAG1 TULP3 PRUNE2 ESYT2 TRIM35 CST6 C19orf33 CPM JADE1 MIEF2 ARHGAP21 CDH2 CDC42EP3 LEPROT RCAN1 PKP2 JPT2 SFN GSTM3 OSER1 FMN1 YAP1 NUP188 CPNE8 CEMIP ALDH1B1 FADS3 FHL2 NFKB2 CATSPER1 NBPF1 TMEM120A PLXNB2 ANKLE2 SERTAD2 PLEKHM2 MTMR12 HCFC1R1 CCDC85B CHMP2B PITPNM2 FGD3 BMAL2 COTL1 DDAH1 MT1F PVR BCL9L SMIM11 IDS PCDHAC2 PALS1 NPC2 CLU TLCD4 TNFRSF12A CTSZ ATP6V1E1 ZFP1 LACTB2 ATL3 CIT TPM4 ANO6 VCL NCKAP5 PTHLH MAD2L2 AXL PPDPF OSTM1 UBXN7 HSPA1B PAWR DCBLD1 RBPMS SH2D3A PXDC1 TNFRSF19 SYTL2 ALDH1A3 DOCK5 TSPAN15 LGALS14 NNMT REEP5 CCDC198 SMAD6 TNFAIP8 EXT1 CD55 CHKA GADD45B NDFIP2 IRF8 BMP4 CCNG2 KDM6A PDZK1 SPTBN1 RAP1A TEAD4 TXNRD2 TIMP2 KIF13A TFB1M BLZF1 MYL12B SWAP70 RHPN2 RASSF7 RND3 PAPSS2 LAMB2 FOSL2 PTPRJ MVP EZR LAMA5 DST CENPT PODXL JUN UVSSA PDP1 REEP4 LASP1 CPNE3 CAPNS1 PRELID2 SLC2A1 KRT19 SLC6A8 DNAJB1 S100A10 CLCN4 PRSS23 CDCA3 FJX1 DTX2 INHBB RDX PTTG1IP PID1 MYADM SCEL SLC39A1 DMKN DOK4 GBP3 MYH14 BRIP1 ZNRF1 TM4SF1 PCED1B COL4A3 TGFB2 AFAP1 ILK RACGAP1 FUCA1 NUDT4 PORCN AASS SLC7A7 SLC8B1 KRT4 SH3BGRL3 VIP CCDC85C ANXA2 PMEPA1 ADORA2B CGRRF1 SLC16A12 TLN1 CRIM1 AMIGO2 TES SMC4 GALNT1 UACA AKAP12 MEAK7 DEPDC1 MEX3C MAP3K14 ARL8A GPAT3 JUNB PRKCZ POLR1E TMSB4X ALS2CL PACS1 SH2D4A RPS6KA4 RRAS2 TGFB1I1 COL4A2 CAPN2 IL13RA1 RAB4B NUAK1 CCNYL1 CAP1 CETN3 TFF2 WWC2 CCNQ ACTG2 EMP1 B4GALT7 TCF3 ZDHHC7 RIN1 SLC35F6 ACTR10 GPX4 RBM14-RBM4 RNF135 PLAU ARL2BP LIPA CUL4B FYN GBE1 MYL12A PRSS8 TSPAN14 GAS6 FLNB NCK2 MYO5B AP1S2 LMCD1 NPPB SERPINE1 ERCC2 TRIM5 UGCG PHACTR2 SPIN1 RNF19A MAP3K1 STRADB CALM2 BCL2L12 PSG5 ACSS2 POFUT2 TPBG BAIAP2 TNS1 RAP2C ARFGAP3 PGM2 PCNX4 PXDN BCAR3 TPD52L2 ANKRD28 RRBP1 BASP1 PEX19 LAMC2 DGCR2 NT5DC3 CNN2 CPLANE1 NCEH1 DGKA DHRS2 STYK1 ZBED11 RAB27B MED10 NAMPT PSEN2 RALGPS2 KDSR GALNT5 LATS2 SCRN1 ATG101 C11orf24 LCAT ERBB2 NUAK2 GATA6 DCDC2 SPRING1 PXN SCIN TPM1 ADAM9 YBX3 CTSH ACAA1 SNF8 STK32B PPP1R13L HEG1 C18orf54 APLP2 RNF115 UTRN CSRNP2 CHTF8 PDCD10 NEDD1 BIRC5 VPS33B LY6K ARSJ PFKFB3 DUSP14 IL6ST COL7A1 SEC23A PDXK CCHCR1 RFX1 HIF1A TP53I3 ANXA1 UCK1 NR4A1 CLTB AFAP1L2 FGFR2 DEF8 ACTN1 CSRP1 NBEAL1 PGRMC2 FAM107B DIAPH1 ARHGDIG ADK FKBP9 TMEM156 PHKA2 TNFRSF21 TRIP10 TMEM87B SLC35D4 RBMS2 KRT81 FAM9B RMC1 SLC12A4 ATP6V1D TOM1L2 ARRDC3 EMP3 KCTD10 FTSJ1 THBS1 CDK6 B4GALT3 MTCP1 LRRC42 TSPAN4 RALB KPNA4 CAPG WWC1 RUNX1 CCN1 MAFF MYO1E PET117 ZNF175 USP11 SLC7A5 SBDS GLUD1 TINAGL1 PSORS1C1 FN1 KDELR3 SNAPC1 FRMD6 SGCE NSG1 PHLDB1 ESAM AGRN ARF6 EEPD1 SNAI2 KIF1C ACSF2 DENND3 SPAG1 EHD2 NECTIN2 HELZ2 FOLR1 PIM1 C11orf68 VTN TNFRSF10A ITCH AJUBA INPP5F PLXNA3 ACAA2 ABHD4 CDK2AP2 ADARB1 F3 RRAS SMAD3 PDE5A TJP1 SUSD1 RAB11FIP1 MIOS OPN3 STK17B MYOF NUB1 THOC6 ACOT9 RHBDF1 PSG4 SLC7A6 CDCP1 NCK1 TRIM3 ZNF699 LTBP2 SPOCK1 C6orf132 GIPC1 TSR3 SEMA3B KLHL36 CPEB2 PEG10 ANKMY2 EBNA1BP2 CAV1 MED15 EPB41L1 MRPL24 ERBIN PTBP3 RAB31 WDFY3 SIGLEC6 DRAP1 CPA4 OPTN ARHGEF17 GJB3 PNKD TTR PRKCH MAP1B FAT1 RNFT1 KRT8 GALNT3 PHLDA1 BARD1 TMSB10 SH3BGRL2 RIPOR1 GALNT2 IL1R2 UBASH3B PMAIP1 TAGLN NBPF19 RGL1 STAM KLHL12 STARD13 MMD CABLES1 SAMD4A PLCD3 FDX2 RHOBTB3 ME3 PITPNM1 SFT2D1 LIMA1 COL1A1 PSMD2 VSIG2 HSPG2 GNG10 HYI CREB3 PINK1 AHNAK PRMT2 MATN3 ACTB CLTCL1 SYNE1 SMAD7 MKNK1 LZIC ITPRIPL2 TK1 NR1D2 FBXL5 DKK1 TGIF1 LRMDA SLC38A2 SPTAN1 FZD2 ATXN1 CITED2 GULP1 POR TRIB3 SLC2A3 HSBP1L1 TUBB6 SRGAP2 CASP4 CCDC68 CENATAC TNIK TRDMT1 DUSP6 FLNC MYL9 MFGE8 F2RL1 EPS8L1 DDIT3 FSCN1 UBL3 FOSL1 KLF6 TMEM125 KLF7 GPRC5A SRPX CCND1 MIER3 PAK2 IAH1 PDGFC MYO1C PTPN14 TSC22D2 TRIO SOCS6 PPP1R12A MYL6 CYP1B1 NR3C1 CDK14 SLC29A3 SEMA3C LMNA TIMP3 TWSG1 TYRO3 PDLIM7 PROM1 SPINK1 SCAF1 TSPAN1 KRT7 OCLN SRGAP1 SNX8 EPHA2 DAPK3 HSPB8 CDH6 ADGRG6 AP3S1 JOSD2 SCN9A FAABTP MMP24 MCL1 BTBD10 DEFB131B ROCK2 GDI1 ANKRD33B RNPEP CGGBP1 BMP1 TNFAIP1 JAG1 LPCAT1 PKD1L2 NEMP1 PDLIM1 COL4A4 MAP3K9 ESRP2 BTG3 EREG RAB9A CLCF1 C1orf122 DIS3L TMC7 TBC1D9 SLC2A4RG ELOVL2 EXOC6B CTNNAL1 PCGF5 LRRN1 LMO7 SLC2A10 OVCA2 GMPR2 ACTN4 AHR ANLN NABP1 KRT18 NKAIN4 EGFR MAP3K20 CRYBG1 B3GALNT1 IER3 TFPI2 HSPA1A GPR39 MYH9 ATP10A KLHL5 AKNA ABRAXAS1 IGF1R KRT80 VAPA PARD6B CHML PBK ATP6V1C1 MBNL2 PTP4A1 KAT14 FGD4 LAMA3 GINS4 MOSPD1 CALD1 HS6ST2 ARFGEF1 CNIH4 IKBIP IGFBP4 NXN AVPI1 C1orf116 FAM3C FZD6 FLII OSBPL10 CLIP1 SLC12A9 FNBP1 C6orf15 ABL2 EFEMP1 ELOVL7 TMEM120B TPRA1 TMC6 METRNL AMFR CYFIP2 CD59 WWC3 PHTF2 NPC1 TMEM14C RANGAP1 TMEM54 JDP2 CAPRIN2 PLEC KRT17 INPPL1 NT5C2 ERRFI1 ZFP36 CAVIN3 CTNNA1 SWI5 DIAPH3 NTN4 ITGB6 SLC9D1 SEMA7A ZNF106 PLAC8 AP2B1 ARHGEF28 SACM1L PRSS22 ARFGAP1 TRAM1 ANXA5 ITGA2 AMZ2 PICALM PTPRF CD109 POMGNT1 LUZP1 B4GALT4 VRK2 SHCBP1 MAP2K1 CYP2S1 RWDD3 QKI PLD2 WIPF1 GRHL2 PLS3 MGLL ARF4 CDC20 IL4R MALT1 DHX32 TAGLN2 RHOBTB2 TACC1 EGR1 SGMS2 XPA APOBEC3B CSGALNACT1 INAVA VIM EXPH5 SIM2 ARID3B CAST TCEAL9 CAB39 CCDC9 UNC13D PACSIN3 ETS1 VMP1 LRRC8A ACTR8 SLC3A1 RHOD MT2A KIF23 COL12A1 LCMT1 ELOVL1 CAV2 TGM2 GPN3 NME1-NME2 MYBL1 PPP1R15A IL18BP METRN PSG1 KIFC3 BCAS4 PARVA RHOC PROSER2 NFKBIZ SOS1 IL18 WBP2 MRTFA RBM34 PLAUR GALNT10 CREG2 CORO1B MT1E RPL26L1 BCL2L1 HDAC7 ABCA1 PLCXD2 SIK1 ATF3 CGB8 SPTSSB GTF2F2 MAOA APBB2 ARHGDIB EDN1 ITGB1 NOTCH2NLA MITF AZIN1 AMOTL2 ARHGEF18 TUFT1 SLC2A2 BEX3 ARPC5 EHD1 RASAL2 COL8A1 PRAG1 AKTIP TAX1BP3 ST20-MTHFS SMARCD3 ZP3 CCDC82 NEDD4L SNX24 MISP DYRK4 DHCR24 FSTL3 ANXA3 NPIPB13 PEA15 TMEM184A HSD17B11 AREG SHANK2 HAUS4 FLNA XRCC4 IRS1 EPS8L2 S100A2 SH3RF1 CCN2 C10orf88 UBE2H MYEOV IDI1 ITGAV ANKRD1 MICAL2 UNC93B1 IL32 PSG6 IQGAP3 WDR1 GDAP2
Column: 41598_2021_89855_MOESM6_ESM.xlsx-upregulated-Supplementary_Table_6_Pathway_enrichment_of_dysregulated_genes_following_YAP_overexpression
Caption: we identified 937 upregulated and 1032 downregulated genes using a 1.5-fold threshold (Supplementary Table **6**)  Supplementary Table 6

Genes (922): SIDT1 PPIP5K1 CHGA PLEKHJ1 ADGRL1 PKDCC STK32C IQSEC1 STX1A TMOD2 SBK1 VWA5B2 ATG16L2 PPP1R3E MEIS1 GRIA3 THEM6 FGFR4 ENTPD2 NDRG4 EOLA1 AP3M2 USP20 LCN15 FAAH2 CPLX1 C1orf210 H2BC26 CORO1A RGS1 RAPGEF4 TRAP1 PHGR1 OPCML DPP4 CALCA HSD17B2 F2 MICOS10 MPP1 ADGRG5 PPIB ACSM3 FAM167A COL21A1 CMTR2 RAB3D CA9 FRRS1 UNC13A DENND4A ANO4 PRSS36 AZI2 VARS1 STON2 ZNF141 DSC2 SEMA4C LAT2 SLC44A5 TNFRSF11B NPTX2 RET PRR5L ARG2 LFNG TSPAN8 ZFAND2B SCN1B FCHO1 MTFP1 FBP1 TRIM24 FBXL15 FBXO16 ARHGEF4 GRAMD1B VGF PELI3 MTHFD2L TEX9 OCEL1 MMP13 DNM1 SEC11C LRP4 APOA2 APOB OR4C6 MYC SLC25A13 TMEM132A BDKRB1 ALDOC ST6GAL1 MPZL3 ABCB4 P4HA1 NECTIN1 KIF26B LSM7 ZNF432 PDCL C2CD4B FAM177B NCR3LG1 SHISA2 KALRN ASRGL1 TMEM176B TUBE1 CDCA7L ANKH PCDHA2 ABCG1 NUP42 WDR19 GOLT1A TBX15 GOLM1 ANKS4B CRYBA2 GPR157 BRSK2 ZNF322 LTBP4 LGALS7 CCDC183 CRYM RBM41 GLRX SCLY IDH2 DNAJC6 WWOX TFF1 PCSK1 ANG PARPBP ULK3 ICA1 NAALADL2 NME4 AMMECR1 SLCO4A1 MRPS25 ZDHHC11 CD99 MT-CO2 PHYHIPL DIPK1B SERPINF1 ADCY7 FAM222A COMTD1 FBRSL1 TIMM13 BTBD3 IQCH ADAMTS9 INPP1 GPX2 RCC2 SGK2 RAB26 MDK FABP6 TFF3 VSTM2A CBFA2T2 TMEM63C TM4SF19 ZNF516 FKBP11 TRIM33 SKAP1 FAM162A NRG1 GAS2 NBL1 SDR16C5 AMER3 GON7 DHRS3 NKX2-2 UCP2 CALML4 ISG20 PADI2 CAMK2N1 C2orf72 CBS CDHR3 RAB30 PCBP4 MGAT4A ARFGEF3 PPY CTSC H2AC18 SPAG4 ABR ABO CPD NPDC1 PAX5 FA2H MUC2 GRAMD4 MT-ND1 PRSS2 PROX1 RIMKLA CHD1L TENT5A HID1 SPATA6 CNTNAP3C SERPINA6 SERPINI1 SLC67A1 KDM4B SP4 ERGIC1 NREP ITGA1 FASTKD1 FXYD2 BPIFA2 SLC39A5 CHGB HAL ATOSA P2RX6 PMS1 EDDM13 CALY KCNJ11 SELENOI AGAP3 SLC43A1 REG4 BTBD19 FGF9 TOX3 RPS6KL1 ST8SIA1 IHH MZF1 UCK2 OAT XKR7 BAZ2B UCHL1 CA8 AGTR1 NAAA SVIL CLDN3 PTPRN2 CKB SDHAF4 SCG2 PEMT CXCL1 E2F2 WWTR1 PBDC1 ARAP3 SYCP1 PDSS1 HADH GMDS CD99L2 MIF CKMT1A CACNA1A UBE2D4 MAT2A MT-ND4 KDM6B RINL SIGLEC15 TPRN NDRG1 GDF15 B3GALT5 FRY GOLIM4 HDAC11 TSKU DNASE1 SPCS2 RNF44 MEGF11 CYP2B6 PTPRN MANSC1 STIM2 CRABP1 INHA ZBTB7B DMAC1 ST3GAL1 PLPP2 BSCL2 FKBP5 PRXL2A ERN1 TSPAN7 RBP1 IRX2 PDK3 DNAJC12 KIF12 TMTC4 WDR54 SORBS1 TRPA1 NRXN1 PRSS1 PLEK2 BCL7A DLL4 SMYD3 ST6GALNAC4 CNR1 RORA ANKRD37 GSE1 NAA40 TSPAN11 SLC12A2 CHCHD10 FADS2 RAB3B C2CD4A TESC TMEM243 MAP7D2 H4C1 PCDHA9 GNAI1 FAM174B EDEM3 RAP2A ARHGAP4 THOC2 EEIG2 TBXAS1 CHN2 ZNF117 HLA-DMB ADCYAP1 RALGDS SLC25A19 BRI3BP AQP3 NRG4 MAPRE2 NARF CCNE1 SOX13 MYCBP SSR2 SOAT2 HES6 ZMYND8 FXYD3 STK11IP MTERF2 GRK5 BTG2 GPI CNTNAP3B SDK2 ID4 AMBP ACKR3 DOP1B SLCO1A2 PIK3R1 ATP5MC1 GALNT14 NIPAL2 TMEM205 GNAZ GCNT3 ENPP2 HOXB3 DEPTOR OAS1 CISD1 ANTXR2 CACNA1C BMERB1 MLLT11 MRPS2 ZG16B SNX29 WDR45 ABCA3 ARVCF SNED1 TMEM258 TMEM62 ARHGAP6 CYP3A5 SYT7 ATF7IP GPT2 NSG2 PARP10 QTRT1 RIMBP2 MTIF3 SST UGT8 ASS1 ASIC2 LAD1 APOO NR0B1 SOBP SLC29A1 SYT4 FLAD1 MT-ND2 PLCB1 RABL2A MCRIP2 EGFL7 SLC25A12 CD163L1 SYK ERLN H2AC25 HOXB6 SFXN4 EPHA7 CRACR2B SSBP4 PPIF IQANK1 BCAN EPN3 TMEM223 TRPC6 RAB27A AP1AR INSM1 PAEP CYP4F3 BACE1 MT-CO1 PRDM8 IMPA2 NAT14 CENPE ROGDI SCGN GAS2L3 PDK4 RIPOR3 MAP7 ACY1 XG SIX2 FMNL2 EML4 GYG1 SIGIRR MACROD2 LPIN1 APOA1 CPE HES1 FCGRT CLCA1 GK GRIP1 REV3L PDHB LPXN IGF2 DUS3L FABP1 SLC25A22 RIMS2 LRATD1 PIK3C2B CGNL1 TDP2 SLC36A4 MGST2 GIPR RIPPLY3 SMOC1 PRSS3 SERPINB1 C12orf57 ACAP3 GNAO1 GUSB SLC18A1 PROM2 NETO1 SEL1L3 SCARB1 CYCS CA2 CCDC34 BID GNG2 MUC13 TLDC2 FOXA1 MAP3K4 TM7SF2 MIA3 HYDIN SRRM4 ARRDC4 NEURL1 ETS2 CIPC THTPA DYNC2I1 YAE1 PLEKHH1 GSTA4 MT-CO3 CRIP2 TRIM9 LMO3 MAP4K3 CLRN3 NSUN6 ATP5F1D KLHDC3 MT-ND5 H2AC15 PLPPR2 LNX1 PGPEP1 NFASC MCF2L ABHD14B PER2 MAPK8IP1 DNAAF11 CBFA2T3 HCN3 MUC5AC CATSPER2 MAP2K6 VIL1 RPS10-NUDT3 PIGZ ASNS TBCC SERPINA1 IGFBP2 GPR35 CLUH SEMA6A ZCCHC3 MYEF2 ZG16 SPINK4 STEAP1 PLS1 PRKD1 CBLB ROM1 B3GALT2 CACNA2D1 TNFRSF25 FMO5 PTGR3 PTP4A3 PDIA3 PRH1 CD320 RASGEF1B FSD1L RANBP2 TUBB3 KIF3B SYN3 SLC27A2 IGFBP6 GALNT9 NDRG2 PTCH1 TTC39A FAM81A POU2AF3 MANEAL ST18 NUP62CL CELF3 SELENOP BPIFB2 SSBP3 CYTH4 GALNT13 NUDT3 FABP5 MCTP2 SLC25A35 PAK1 ADAM28 NTM TMED10 ZC3HAV1L C14orf132 BGN COQ8B CFC1 FNIP2 BMF SRRM3 RGS12 ISYNA1 PRKG2 ROR2 STC1 ARRB1 ABCB7 BRICD5 WNK4 SCNN1A IGFBP5 ADAM22 TGFB3 PTPRE TUBB2B TENM4 FGF13 HOXB9 PCDH1 QPCT AOC1 CD24 VCAN ESRRA TRAF5 NRSN2 CEACAM5 CD82 UQCRH LAPTM4B RASA4 S100A4 LARGE2 ETV4 PRODH SLCO3A1 MAP2 HOXB4 ZKSCAN1 LGALS3BP CYB561 COQ9 HOXB5 DSCAML1 SCUBE1 SLC4A11 FAM86B1 CKMT1B LYRM7 CLVS1 RDH10 NUP210 TMEM178A FBXW7 GAREM1 DYRK2 PPARGC1A GOLGA7B PRSS51 MYT1 TSPYL2 SLC7A11 BAHCC1 DYRK1B RPH3AL FANCL ERBB3 CEACAM6 CRIPTO IFT56 SAPCD2 CFAP119 NCALD IRAG2 CEACAM1 RAPGEF5 SEC61B PDSS2 SOX2 SLIRP DNALI1 DCDC1 HMGB3 FLRT3 MAN1A1 HPN OLFM1 MINDY3 IFI30 MRPS27 C6orf141 AKR7A3 LHPP CHD9 CPLX2 AIFM1 PHF8 AKAP7 MRPL34 TMEM176A BEX1 RFX5 HDAC4 ONECUT2 MAMLD1 ZNF710 RCOR2 TMEM144 SACK1E OTULINL ATP2A3 CYB5A S100A14 USH1C ENKD1 FOXP4 SCAMP5 B9D1 BAIAP3 KCNMB2 DLGAP1 SNAP25 CAPN15 LBX2 HOXB8 ABCB1 CTNND2 PDE4C PDK1 SMDT1 SUB1 LIPH VPS54 XBP1 MSI2 SCG3 IQGAP2 ZNF195 ARHGEF38 ASCL1 TRIB1 PDE8A DRC3 CXCR4 MT-ND4L TIMP1 BICD1 EPB41L3 SLC36A1 SHH TAF1A ELAPOR1 DDC ARSL IMMP1L SEZ6L2 MKRN3 AGT IL1RAP NR2F1 RUNDC3A AGA KCNK3 SLC18B1 E2F5 TF OGDHL INPP4B FGF14 CCDC159 SERPINA10 CAPN13 ID3 GCLC UCN3 CARNMT1 SPPL2B SPOCK2 GLB1L2 UNC13B DACH1 ANO9 DNAJC22 SSTR5 STK40 NIPSNAP1 COX7B ADGRE5 LDAH LYST NBEAL2 MRPS26 DPP7 ZC3H8 HOXC9 MIMS2 BCL11A CADPS2 ATP6V1B2 GSDME CDH17 MYT1L CLSTN3 KCNH2 C6orf136 CORO7 B3GNT3 IRF2BPL PCDHA4 GNRH2 ST3GAL6 TFRC SAMD10 RNPC3 MACROD1 ARHGAP22 GPHRB CAMK1D TMEM97 STS HEY1 GLYCTK OSBP2 DBNDD1 PIGY SNTG1 ID2 PDE2A ADCY8 TM4SF4 NEUROD1 PAK3 TLE5 IQCK CYBA PDE4D ABCA2 NPTX1 SPATA13 NTHL1 SH3TC1 B3GALT1 RALGAPA2 PAM TMEM179 ELAVL2 BDH1 AKR7L RGPD6 KDR CRHR1 LAMA4 SMARCD2 KIF2A INSL6 GAD1 MUC5B ABCC8 GCHFR ATP5MC3 SLC12A7 GNG4 TTC39C COQ8A PGM5 RMND5A H3-3A HGD COX16 MYO7B ABCB6 KDM7A TUBA4A SSR4 ETV1 RAB37 PAH LDLRAD4 POU6F2 TMEM38A MAPK6 TMEM163 SDF2L1 TPK1 DOCK6 SLC43A2 NXPH1 GAL RPP14 MPC1 SMAD1 PARM1 DMD AK4 HABP2 HMGCS2 OBSL1 MTSS1
Column: 41598_2021_89855_MOESM6_ESM.xlsx-downregulated-Supplementary_Table_6_Pathway_enrichment_of_dysregulated_genes_following_YAP_overexpression
Caption: we identified 937 upregulated and 1032 downregulated genes using a 1.5-fold threshold (Supplementary Table **6**)  Supplementary Table 6

Paper: PMC8129150
